Source: Rummagene, which extracts columns of genes from supplementary tables. Genes are given as human symbols even where the study used another organism, and not in the table's order.

Genes (12): JUN CCL5 MAPK13 TLR4 AKT3 FOS MAP3K8 TLR8 SPP1 CCL4 IL6 PIK3R1
Column: mmr-19-03-2029.nxml--Gene
Caption: regulatory subunit 1, protein kinase 3 and mitogen-activated protein kinase 13 (Fig. 6 and **Table VII**)  Main genes associated with Toll-like receptors pathwaysSPP1IL6MAP3K8TLR8FOSCCL4TLR4CCL5JUNPIK3R1AKT3MAPK13

Genes (10): FOS FGF2 JUN CDK1 MMP9 FYN MYC EGFR IL6 CDH1
Column: mmr-19-03-2029.nxml--Name

Paper: PMC6390056
